Paper: PMC10652186
Source: Rummagene, which extracts columns of genes from supplementary tables. Genes are given as human symbols even where the study used another organism, and not in the table's order.

Column: RA-013-D3RA06190F.nxml--Sample_code
Caption: by Peng and co-workers for the Cu–Al LDH prepared using the urea hydrolysis method (**Table 2**)  Detected LDH phases and Lattice parameters of the LDH samplesd (003) (Å)Effect of MW powerC1C2C3Effect of U/M ratioC4C5C6C7Effect of M II /M III ratioC9C8
Genes (8): C2 C4A C5 C9 C12orf57 C6 C3 C7

Column: RA-013-D3RA06190F.nxml--Sample
Genes (7): C9 C7 C4A C6 C3 C2 C5

Column: RA-013-D3RA06190F.nxml--Material
Genes (5): C5 C12orf57 C2 C4A C3
